Paper: PMC2925843
Source: Rummagene, which extracts columns of genes from supplementary tables. Genes are given as human symbols even where the study used another organism, and not in the table's order.

Column: v1.xml-Table_1-OR_95_CI
Genes (21): PTPN22, TNFAIP3, PHRF1, ATG5, ITGAM, TNFSF4, TLR5, PXK, PTTG1, IRF5, LYN, BANK1, TYK2, SCUBE1, UBE2L3, LY9, FCGR2A, ICA1, NMNAT2, BLK, STAT4

Column: v1.xml-Table_2-OR_95_CI
Genes (23): KLF12, TNIP1, C10orf67, ARMC3, SPPL3, IRF8, LYST, IL12RB2, JAZF1, PRDM1, SLC15A4, BLTP3A, NCF2, CYCS, DDX6, CD86, SRRM4, IKZF1, COPS8, TAOK3, IL10, CENPU, APIP

Column: v1.xml-Table_3-Gene
Genes (5): IFIH1, SH2B3, CLEC16A, CFB, IL12B
